Paper: PMC6982394
Source: Rummagene, which extracts columns of genes from supplementary tables. Genes are given as human symbols even where the study used another organism, and not in the table's order.

Column: 12974_2020_1714_MOESM4_ESM.xlsx-Forebrain-Unnamed_0; 12974_2020_1714_MOESM4_ESM.xlsx-Midbrain-Unnamed_0; 12974_2020_1714_MOESM4_ESM.xlsx-Cerebellum-Unnamed_0; 12974_2020_1714_MOESM4_ESM.xlsx-Brainstem-Unnamed_0
Caption: but no effect of diet (Fig.2a). The analysis revealed a significant increase of CCL3, CCL**4**  Additional file 4: Tables S1. Cytokine and chemokine protein levels in forebrain. The table represent the concentrations (pg/mg total protein) of the different cytokines and chemokines measured in forebrain of control and MSA mice fed with normal or high salt diet. Data are presented as mean ± SD. p-values where obtained by two-way ANOVA with Bonferroni’s post hoc test. Tables S2. Cytokine and chemokine protein levels in midbrain. The table represent the concentrations (pg/mg total protein) of the different cytokines and chemokines measured in forebrain of control and MSA mice fed with normal or high salt diet. Data are presented as mean ± SD. p-values where obtained by two-way ANOVA with Bonferroni’s post hoc test. Tables S3. Cytokine and chemokine protein levels in cerebellum. The table represent the concentrations (pg/mg total protein) of the different cytokines and chemokines measured in forebrain of control and MSA mice fed with normal or high salt diet. Data are presented as mean ± SD. p-values where obtained by two-way ANOVA with Bonferroni’s post hoc test. Tables S4. Cytokine and chemokine protein levels in brainstem. The table represent the concentrations (pg/mg total protein) of the different cytokines and chemokines measured in forebrain of control and MSA mice fed with normal or high salt diet. Data are presented as mean ± SD. p-values where obtained by two-way ANOVA with Bonferroni’s post hoc test
Genes (19): CCL5 CCL2 IL31 IL9 IL13 IL3 IL4 IL5 LIF CCL7 IL6 IL22 IL10 IL27 IL15 CCL3 IL18 CCL4 IL2
